Source: Rummagene, which extracts columns of genes from supplementary tables. Genes are given as human symbols even where the study used another organism, and not in the table's order.

Genes (13): IL2RA CD226 SH2B3 PRKD2 UBASH3A ETS2 MMEL1 CLEC16A MST1 CCDC88B BACH2 CD28 FOXP1
Column: 41467_2024_Article_53602.nxml-Table_1-Fine-mapping

Genes (14): MST1 CCDC88B UBASH3A IL2RA BCL2L11 MMEL1 CD28 ETS2 SH2B3 PRKD2 FOXP1 CD226 BACH2 CLEC16A
Column: 41467_2024_Article_53602.nxml-Table_3-UC

Genes (12): FADS2 SUOX UBASH3A WARS1 SYNGR1 PPP5C IRF5 THBS3 IL6ST ANKRD55 FADS1 FCRL3
Column: 41467_2024_53602_MOESM1_ESM.pdf-1-eGene

Genes (12): CLEC16A MMEL1 SH2B3 FOXP1 BACH2 UBASH3A IL2RA CD28 MST1 CD226 CCDC88B ETS2
Column: 41467_2024_53602_MOESM8_ESM.xlsx-Table_3-region

Paper: PMC11541731
